Gene lists read by software from the paper's tables and supplementary files (Rummagene). Names were converted to human gene symbols, whatever the organism studied; row order is not kept.

Genes (1998): A2M AAK1 AARS1 AARSD1 AASDHPPT ABAT ABHD10 ABHD11 ABHD14B ABHD16A ABI1 ABI2 ABLIM1 ABLIM2 ABR ACAA1 ACAA2 ACAD8 ACADM ACADS ACADVL ACAN ACAT1 ACAT2 ACBD7 ACLY ACO1 ACO2 ACOT13 ACOT7 ACOT9 ACP1 ACSBG1 ACSL3 ACSL6 ACSS1 ACTA2 ACTB ACTBL2 ACTN1 ACTN2 ACTN4 ACTR1A ACTR1B ACTR2 ACTR3 ACTR3B ACYP2 ADAM10 ADAM22 ADAM23 ADD1 ADD2 ADD3 ADGRL1 ADGRL3 ADH5 ADO ADSS2 AFDN AFG3L2 AGAP3 AGK AGL AGPAT3 AGRN AGT AHCY AHCYL1 AHCYL2 AHNAK AHNAK2 AHSA1 AIFM1 AIP AK1 AK2 AK3 AK4 AK5 AKAP12 AKAP5 AKAP7 AKR1A1 AKR1B1 AKR7A2 ALAD ALB ALCAM ALDH1A1 ALDH1L1 ALDH2 ALDH3A2 ALDH4A1 ALDH5A1 ALDH6A1 ALDH7A1 ALDH9A1 ALDOA ALDOC AMPD2 AMPH ANK1 ANK2 ANK3 ANKFY1 ANKMY2 ANKRD29 ANKS1B ANP32A ANP32E ANXA1 ANXA11 ANXA2 ANXA5 ANXA6 ANXA7 AP1B1 AP1G1 AP1M1 AP2A1 AP2A2 AP2B1 AP2M1 AP2S1 AP3B2 AP3D1 AP3M2 AP3S1 APEH APMAP APOA1 APOD APOE APOL2 APOO APP APPL1 APPL2 APRT AQP4 ARCN1 ARF4 ARF6 ARFGAP1 ARFGEF1 ARFGEF3 ARFIP1 ARFIP2 ARHGAP1 ARHGAP26 ARHGAP35 ARHGAP44 ARHGDIA ARHGDIB ARHGEF2 ARHGEF7 ARL1 ARL15 ARL2 ARL3 ARL6IP5 ARL8A ARL8B ARMC10 ARPC1A ARPC2 ARPC3 ARPC5 ARPC5L ARRB1 ASAH1 ASRGL1 ASS1 ATAD3A ATAT1 ATCAY ATG3 ATG7 ATIC ATL1 ATP1A1 ATP1A2 ATP1A3 ATP1B1 ATP1B2 ATP1B3 ATP2A2 ATP2B1 ATP2B2 ATP2B3 ATP2B4 ATP5F1A ATP5F1B ATP5F1C ATP5F1D ATP5ME ATP5MF ATP5MG ATP5MK ATP5PB ATP5PD ATP5PO ATP6AP1 ATP6AP2 ATP6V0A1 ATP6V0C ATP6V0D1 ATP6V1A ATP6V1B2 ATP6V1C1 ATP6V1D ATP6V1E1 ATP6V1F ATP6V1G2 ATP6V1H ATP8A1 ATP9A ATPAF1 ATXN10 AUH B4GAT1 BAG3 BAG6 BAIAP2 BASP1 BAX BCAN BCAP31 BCL2L13 BCL2L2 BCS1L BDH1 BDH2 BIN1 BLVRA BLVRB BPHL BPNT1 BRI3BP BSCL2 BSG BSN BZW1 C1QBP C2CD4C C2CD5 C3 C4BPA C6orf136 CA1 CA2 CA4 CAB39 CAB39L CACNA2D1 CACNA2D3 CACNB4 CACYBP CADM1 CADM2 CADM3 CADM4 CADPS CALB1 CALB2 CALD1 CALR CAMK1 CAMK1D CAMK2A CAMK2B CAMK2D CAMK2G CAMK4 CAMKV CAMSAP3 CAND1 CANX CAP1 CAP2 CAPG CAPN1 CAPN2 CAPNS1 CAPRIN1 CAPS CAPZA2 CAPZB CARNS1 CARS1 CASK CASKIN1 CAT CAVIN1 CBR1 CC2D1A CCAR1 CCDC6 CCDC92 CCS CCT2 CCT3 CCT4 CCT5 CCT6A CCT6B CCT7 CCT8 CD200 CD44 CD47 CD63 CD81 CD82 CD9 CD99L2 CDC23 CDC37 CDC42 CDC42BPB CDC42EP4 CDC50A CDH13 CDH2 CDK5 CDS2 CELF2 CEND1 CFL1 CFL2 CHCHD3 CHCHD6 CHDH CHL1 CHMP2A CHMP6 CHP1 CHRM1 CIRBP CISD1 CISD2 CIT CKAP5 CKB CKMT1B CLASP1 CLASP2 CLIC1 CLIC4 CLINT1 CLIP1 CLIP2 CLNS1A CLSTN1 CLTA CLTB CLTC CLU CLVS2 CMAS CMBL CMPK1 CNDP2 CNN3 CNP CNRIP1 CNTN1 CNTN2 CNTNAP1 CNTNAP2 COA3 COASY COL4A2 COL6A1 COL6A3 COPA COPB2 COPE COPG1 COPS2 COPS3 COPS4 COPS5 COPS6 COPS7A COPZ1 COQ5 COQ8A COQ9 CORO1A CORO1B CORO1C COTL1 COX20 COX4I1 COX5A COX5B COX6C COX7A2 COX7A2L COXFA4 CPE CPLX1 CPLX3 CPNE5 CPNE6 CPT1A CPT2 CRAT CRIP2 CRK CRKL CRMP1 CROCC CRTC1 CRYAB CRYL1 CRYM CRYZ CS CSDE1 CSE1L CSNK2A2 CSPG5 CSRP1 CST3 CSTB CTBP1 CTNNA1 CTNNA2 CTNNB1 CTNND1 CTNND2 CTSD CTTN CUL1 CUL2 CUL3 CUL5 CUTA CYB5B CYB5R1 CYB5R2 CYB5R3 CYBRD1 CYC1 CYCS CYFIP1 CYFIP2 CYRIA CYRIB CYSTM1 CZIB DAAM2 DAD1 DARS1 DBI DBN1 DBNL DBT DCAKD DCLK1 DCLK2 DCTN1 DCTN2 DCTN3 DCTN4 DCTN5 DCUN1D1 DCXR DDAH1 DDAH2 DDB1 DDHD2 DDOST DDX1 DDX17 DDX39B DDX3X DDX5 DDX6 DECR1 DGKB DGKI DGLUCY DHRS7 DHX15 DHX9 DIABLO DIAPH1 DIP2B DIRAS1 DIRAS2 DLAT DLD DLG2 DLG3 DLG4 DLGAP1 DLST DMAC2L DMTN DMXL2 DNAJA1 DNAJA2 DNAJA3 DNAJA4 DNAJB1 DNAJB2 DNAJB6 DNAJC11 DNAJC5 DNAJC6 DNM1 DNM1L DNM2 DNM3 DOCK3 DPM1 DPP10 DPP6 DPYSL2 DPYSL3 DPYSL4 DPYSL5 DSP DST DSTN DTD1 DTNA DUSP3 DYNC1H1 DYNC1I1 DYNC1I2 DYNC1LI1 DYNC1LI2 DYNLRB1 ECH1 ECHDC1 ECHS1 ECI1 EDF1 EEA1 EEF1A2 EEF1B2 EEF1D EEF1E1 EEF1G EEF2 EFHD2 EFR3B EFTUD2 EGFR EHD1 EHD3 EIF2AK2 EIF2B5 EIF2S1 EIF3A EIF3B EIF3D EIF3E EIF3F EIF4A1 EIF4A2 EIF4A3 EIF4B EIF4G2 EIF4H EIF5 EIF6 EIPR1 ELAVL1 ELAVL2 ELAVL4 ELOB ELOC EMC2 ENDOD1 ENO1 ENO2 ENOPH1 ENPP6 EPB41L1 EPB41L2 EPB41L3 EPDR1 EPHA4 EPHX1 EPM2AIP1 EPN1 EPN3 EPRS1 EPS15L1 ERC2 ERGIC1 ERLIN2 ERMN ERO1A ERP29 ERP44 ESD ESYT1 ESYT2 ETF1 ETFA ETFB ETFDH EWSR1 EXOC2 EXOC3 EXOC4 EXOC6B EXOC8 EZR FABP3 FABP5 FABP7 FAF2 FAHD1 FAM162A FAM169A FAM241B FAM81A FARP1 FARSA FARSB FASN FASTKD2 FAT3 FBXL16 FBXO2 FBXO41 FDPS FECH FERMT2 FGA FGB FGF1 FGG FH FHL1 FIS1 FKBP1A FKBP2 FKBP3 FKBP4 FKBP8 FLII FLNA FLNB FLOT1 FLOT2 FMNL2 FN3K FNTA FSCN1 FSD1 FTH1 FTL FUBP1 FUNDC1 FUNDC2 FUS FXR2 FXYD1 FXYD6 FXYD7 FYN G3BP2 G6PD GABARAPL2 GABBR2 GABRA1 GABRG2 GALC GALM GANAB GAP43 GAPDH GARS1 GBE1 GCLC GDA GDAP1 GDI1 GDI2 GET3 GFAP GGT7 GHITM GIT1 GJA1 GLIPR2 GLO1 GLOD4 GLRX3 GLS GLTP GLUD1 GLUL GMFB GNA11 GNA13 GNAI1 GNAI2 GNAO1 GNAQ GNAS GNAZ GNB1 GNB2 GNB5 GNG3 GNL1 GNPDA1 GOLGA7 GOLGA7B GOT1 GOT2 GPC1 GPD1L GPD2 GPHN GPI GPM6A GPM6B GPR158 GPRC5B GPS1 GPX1 GPX4 GRB2 GRHPR GRIA2 GRIA3 GRIN1 GRIPAP1 GRK2 GRM3 GRPEL1 GSK3A GSN GSR GSS GSTK1 GSTM2 GSTM3 GSTM5 GSTO1 GSTP1 GSTT1 GUCY1B1 GUK1 GYG1 H1-0 H1-10 H1-2 H1-4 H3-7 H4C12 HABP4 HACD3 HADH HADHA HADHB HAGH HAPLN1 HAPLN2 HAPLN4 HARS1 HBA2 HBB HBD HBG2 HDHD2 HDHD3 HEBP1 HEBP2 HEPACAM HGS HINT1 HINT3 HIP1R HK1 HMGB1 HMOX2 HNMT HNRNPA1 HNRNPA2B1 HNRNPA3 HNRNPAB HNRNPC HNRNPD HNRNPH1 HNRNPH3 HNRNPK HNRNPL HNRNPM HNRNPR HNRNPU HOMER1 HP HP1BP3 HPCA HPCAL1 HPCAL4 HPRT1 HRAS HSD17B10 HSD17B12 HSD17B4 HSD17B8 HSDL1 HSDL2 HSP90AA1 HSP90AB1 HSP90B1 HSPA12A HSPA12B HSPA1A HSPA2 HSPA4 HSPA4L HSPA5 HSPA6 HSPA8 HSPA9 HSPB1 HSPD1 HSPE1 HSPH1 HTT HUWE1 HYCC2 HYOU1 IAH1 IARS2 ICAM5 IDH1 IDH2 IDH3A IDH3B IDH3G IFT81 IGSF21 IGSF8 IGSF9B ILF2 ILF3 IMMT IMPA1 IMPDH2 INA INPP1 INPP4A IPO5 IPO7 IQGAP1 IQSEC1 IQSEC2 IRGQ ISCA1 ISCU ISOC1 IST1 ITGA7 ITGAV ITGB1 ITGB8 ITPKA ITPR1 ITSN1 IVD JAM2 JAM3 KARS1 KATNAL2 KATNB1 KBTBD11 KCNA2 KCNAB2 KCNMA1 KCTD12 KGD4 KHSRP KIAA0513 KIAA1217 KIAA1549L KIF1A KIF1B KIF21A KIF2A KIF3A KIF5B KIF5C KIFAP3 KLC2 KNDC1 KPNA3 KPNA4 KPNB1 KRAS KSR2 KTN1 KYAT3 L1CAM LAMA5 LAMB2 LAMC1 LAMP1 LAMP2 LAMP5 LAMTOR1 LAMTOR3 LANCL1 LANCL2 LAP3 LARP1 LARS1 LASP1 LDHA LDHB LETM1 LGALS1 LGALS3 LGALS3BP LGALSL LGI1 LGI3 LHPP LIMCH1 LIN7A LIN7B LINGO1 LLGL1 LMAN1 LMNA LMNB1 LMNB2 LNPK LONP1 LRP1 LRPPRC LRRC40 LRRC47 LRRC57 LRRC59 LRRC8A LRSAM1 LSAMP LSM2 LSM3 LTA4H LY6H LYRM4 LYSMD2 LZIC LZTFL1 M6PR MACF1 MACROH2A1 MADD MAG MAIP1 MAL2 MAOA MAOB MAP1A MAP1B MAP1LC3A MAP1S MAP2 MAP2K1 MAP2K2 MAP2K4 MAP4 MAP6 MAP6D1 MAPK1 MAPK3 MAPK8 MAPK8IP3 MAPRE1 MAPRE2 MAPRE3 MAPT MARCKS MARCKSL1 MARK2 MARK3 MARK4 MAT2A MAT2B MATR3 MBLAC2 MBOAT7 MBP MCAM MCCC1 MCCC2 MCTS1 MDH1 MDH2 ME1 ME2 ME3 MECP2 MFF MFN2 MFSD6 MGLL MGST3 MICOS13 MIEN1 MINK1 MKRN3 MLEC MLF2 MMAB MMUT MOBP MOCS1 MOG MPC2 MPP1 MPP2 MRAS MRPL12 MSN MT-ATP6 MT-CO1 MT-CO2 MT-ND1 MT-ND2 MT-ND4 MT-ND5 MTARC2 MTCH1 MTCH2 MTCL3 MTDH MTFR1L MTHFD1 MTPN MTURN MTX2 MUC16 MVD MVP MYADM MYEF2 MYH10 MYH14 MYH9 MYL6 MYL6B MYLK MYO18A MYO5A MYO6 NACA NADK2 NAGK NAMPT NAP1L1 NAP1L4 NAP1L5 NAPA NAPB NAPG NARS1 NAXD NAXE NBEA NCALD NCAM1 NCAM2 NCAN NCDN NCEH1 NCKAP1 NCKIPSD NCLN NCOA2 NCS1 NCSTN NDEL1 NDRG1 NDRG2 NDRG3 NDRG4 NDUFA10 NDUFA12 NDUFA13 NDUFA2 NDUFA5 NDUFA6 NDUFA7 NDUFA8 NDUFA9 NDUFAF3 NDUFB10 NDUFB11 NDUFB3 NDUFB4 NDUFB5 NDUFB6 NDUFB8 NDUFB9 NDUFC2 NDUFS1 NDUFS2 NDUFS3 NDUFS4 NDUFS5 NDUFS7 NDUFS8 NDUFV1 NDUFV2 NDUFV3 NEBL NECAB1 NECAB2 NECAP1 NECTIN1 NEFH NEFL NEFM NEGR1 NENF NF1 NFASC NFS1 NFU1 NGEF NHERF1 NIF3L1 NIPSNAP1 NIPSNAP2 NIPSNAP3A NIT1 NKIRAS1 NLGN2 NLN NME1 NME3 NNT NOL3 NONO NOVA2 NPEPPS NPLOC4 NPM1 NPTN NPTX1 NQO1 NRAS NRBP2 NRCAM NRXN1 NRXN3 NSF NSFL1C NT5C2 NT5DC3 NTM NTRK2 NUCLEOLIN NUDC NUDCD2 NUDCD3 NUDT13 NUDT21 NUDT3 NUMA1 NUP62 OAT OCIAD1 OCRL OGA OGDH OGT OLA1 OLFM1 OMG OPA1 OPALIN OPCML OPTN OSBPL1A OSTF1 OTUB1 OXCT1 OXR1 P4HB PA2G4 PABPC1 PACS1 PACSIN1 PADI2 PAFAH1B1 PAFAH1B2 PAFAH1B3 PAICS PAK1 PAK2 PAK3 PALM PALM2AKAP2 PANK4 PARK7 PARP1 PBXIP1 PC PCBD1 PCBP1 PCBP2 PCCA PCCB PCDH1 PCDH9 PCK2 PCLO PCMT1 PCSK1N PCYOX1 PCYOX1L PCYT2 PDAP1 PDCD10 PDCD6 PDCD6IP PDE1A PDE1B PDE2A PDE6D PDHA1 PDHB PDHX PDIA3 PDIA4 PDIA6 PDK2 PDK3 PDXK PDXP PEA15 PEBP1 PEPD PFDN1 PFDN2 PFDN4 PFDN5 PFKFB2 PFKL PFKM PFKP PFN1 PFN2 PGAM1 PGAM5 PGD PGK1 PGLS PGM1 PGM2L1 PGM3 PGP PGRMC1 PGRMC2 PHACTR1 PHB1 PHB2 PHF24 PHGDH PHLDB1 PHPT1 PHYHD1 PHYHIP PHYHIPL PI4KA PICALM PIK3R1 PIN1 PIP4K2A PIP4K2B PIP5K1C PITHD1 PITPNA PKM PLCB1 PLCD1 PLCD3 PLCL2 PLD3 PLEC PLEKHB1 PLGRKT PLIN3 PLLP PLP1 PLPBP PLPP3 PLS3 PLSCR4 PLXNA1 PLXNA4 PLXNB1 PMVK PNP PNPLA6 PNPO PNPT1 PODXL POR PPA1 PPCS PPFIA2 PPFIA3 PPIA PPIB PPID PPIL1 PPIL3 PPM1F PPM1H PPME1 PPP1CA PPP1CB PPP1CC PPP1R12A PPP1R7 PPP1R9B PPP2CA PPP2R1A PPP2R2A PPP2R5A PPP2R5B PPP2R5D PPP2R5E PPP3CA PPP3CB PPP5C PPP6R2 PPT1 PRAF2 PRDX1 PRDX2 PRDX3 PRDX5 PRDX6 PREP PRKACA PRKACB PRKAG1 PRKAR1A PRKAR1B PRKAR2A PRKAR2B PRKCA PRKCB PRKCE PRKCG PRKCSH PRKDC PRKRA PRMT1 PRMT5 PRNP PRODH PRPF8 PRPS1 PRPSAP1 PRPSAP2 PRRT2 PRXL2A PSAP PSAT1 PSD3 PSIP1 PSMA1 PSMA2 PSMA3 PSMA4 PSMA5 PSMA6 PSMA7 PSMB1 PSMB2 PSMB3 PSMB4 PSMB5 PSMB6 PSMB7 PSMC1 PSMC2 PSMC3 PSMC4 PSMC5 PSMC6 PSMD1 PSMD11 PSMD12 PSMD13 PSMD2 PSMD3 PSMD5 PSMD6 PSMD8 PSME1 PSME2 PSPC1 PTBP1 PTGES2 PTGFRN PTGR3 PTK2B PTMA PTMS PTP4A1 PTPA PTPN11 PTPN23 PTPRA PTPRD PTPRE PTPRS PTPRZ1 PTRHD1 PURA PYGB PYGM QDPR QKI RAB10 RAB11B RAB14 RAB18 RAB1A RAB1B RAB21 RAB23 RAB24 RAB27B RAB2A RAB31 RAB33B RAB35 RAB39B RAB3A RAB3D RAB3GAP2 RAB4A RAB4B RAB5A RAB5B RAB5C RAB6A RAB6B RAB7A RAB8B RAB9A RABEP1 RABGEF1 RABGGTA RABIF RABL6 RAC1 RACK1 RAD23A RAD23B RALA RALB RALY RAN RANBP1 RANBP6 RAP1B RAP1GAP RAP1GDS1 RAP2A RAP2B RAP2C RAPGEF2 RAPGEF5 RARS1 RASAL1 RBBP4 RBM8A RBMX RBP1 RDH11 RDH14 RDX REEP5 REEP6 RELCH RGS6 RGS7 RHEB RHOA RHOG RHOT1 RIDA RIMS1 RIT1 RMDN3 RMND1 RNH1 RNPEP ROCK2 ROGDI RPA3 RPH3A RPL10A RPL11 RPL12 RPL13 RPL13A RPL14 RPL15 RPL18 RPL23 RPL23A RPL24 RPL27 RPL27A RPL28 RPL3 RPL30 RPL31 RPL35 RPL35A RPL36 RPL4 RPL6 RPL7 RPL8 RPLP0 RPLP1 RPLP2 RPN1 RPN2 RPS10 RPS11 RPS12 RPS13 RPS14 RPS15A RPS16 RPS18 RPS19 RPS2 RPS23 RPS25 RPS28 RPS3 RPS3A RPS4X RPS5 RPS6 RPS7 RPS8 RPS9 RPSA RRAS RSU1 RTCA RTCB RTN1 RTN3 RTN4 RTN4RL2 RTRAF RUBCNL RUFY2 RUFY3 RUVBL1 RUVBL2 RYR2 S100A1 S100A13 S100B SACM1L SAMM50 SAR1A SBDS SBF1 SCAMP1 SCAMP5 SCARB2 SCCPDH SCD5 SCFD1 SCG2 SCN2A SCN2B SCO1 SCP2 SCRN1 SDC3 SDCBP SDHA SDHB SDR39U1 SEC14L2 SEC22B SEC24C SEC31A SEC61B SEL1L SELENBP1 SEPTIN10 SEPTIN11 SEPTIN2 SEPTIN3 SEPTIN4 SEPTIN5 SEPTIN6 SEPTIN8 SEPTIN9 SERPINA1 SERPINA3 SERPINB6 SET SF3B1 SF3B3 SFN SFPQ SFXN1 SFXN3 SFXN5 SGIP1 SGTA SGTB SH3BGRL SH3BGRL2 SH3GL1 SH3GL2 SH3GL3 SH3GLB1 SH3GLB2 SH3PXD2A SHANK3 SHTN1 SIRPA SIRT2 SKIC8 SKP1 SLC12A2 SLC12A5 SLC16A1 SLC17A7 SLC1A2 SLC1A3 SLC1A4 SLC24A2 SLC25A1 SLC25A11 SLC25A12 SLC25A13 SLC25A22 SLC25A23 SLC25A27 SLC25A3 SLC25A4 SLC25A46 SLC25A5 SLC25A6 SLC2A1 SLC30A3 SLC32A1 SLC3A2 SLC44A1 SLC44A2 SLC4A1 SLC4A10 SLC4A4 SLC6A1 SLC6A17 SLC7A5 SLC8A1 SLC8A2 SLC9A6 SLIRP SLK SMAP1 SNAP23 SNAP25 SNAP29 SNAP91 SNCA SNCB SNCG SND1 SNRPA1 SNRPD1 SNRPD2 SNRPD3 SNRPE SNTA1 SNTB1 SNU13 SNX1 SNX12 SNX2 SNX3 SNX30 SNX4 SNX5 SOD1 SOD2 SORBS1 SORD SORT1 SPART SPATA20 SPCS3 SPR SPTAN1 SPTB SPTBN1 SPTBN2 SRC SRCIN1 SRGAP3 SRI SRM SRP14 SRP68 SRSF1 SRSF3 SRSF7 SSB SSBP1 SSR4 ST13 STAM STAT1 STIP1 STMN1 STMN2 STOM STOML2 STRAP STRN STUM STX1A STX1B STX4 STX6 STX7 STX8 STXBP1 STXBP3 STXBP5 STXBP5L STXBP6 SUB1 SUCLA2 SUCLG1 SUCLG2 SUGT1 SULT4A1 SURF1 SURF4 SV2A SV2B SVIP SWAP70 SYN1 SYN2 SYN3 SYNCRIP SYNE1 SYNE2 SYNGAP1 SYNGR1 SYNGR2 SYNGR3 SYNJ1 SYNPO SYNPR SYP SYPL1 SYT1 SYT12 SYT2 SYT5 SYT7 TAF1 TAGLN TAGLN2 TAGLN3 TALDO1 TARDBP TARS1 TBC1D10B TBC1D17 TBC1D9B TBCB TBCC TBCD TCP1 TCP11L1 TECR TEX2 TF TFAM TFG TGM2 THNSL1 THY1 TIMM29 TIMM44 TIMM50 TIMM8A TIMM9 TINAGL1 TIPRL TJP1 TJP2 TK2 TKT TLN1 TLN2 TMED10 TMED4 TMED9 TMEM109 TMEM11 TMEM126A TMEM33 TMEM65 TMOD2 TMPO TMT1A TMX1 TMX3 TMX4 TNC TNPO1 TNPO2 TNPO3 TNR TNS3 TOLLIP TOM1 TOM1L2 TOMM20 TOMM22 TOMM40 TOMM70 TPD52 TPD52L1 TPD52L2 TPI1 TPM1 TPM2 TPM3 TPM4 TPP1 TPPP TPPP3 TPR TPRG1L TRAP1 TRAPPC1 TRAPPC3 TRAPPC5 TRIM2 TRIM28 TRIM3 TRIO TRNT1 TSC22D1 TSC22D4 TSFM TSG101 TSN TTC1 TTC7B TTC9 TTN TTYH1 TUBA1B TUBA3C TUBA4A TUBA8 TUBB TUBB2A TUBB2B TUBB3 TUBB4A TUBB4B TUBB6 TUFM TWF2 TXN TXNDC17 TXNDC5 TXNL1 TXNRD1 U2AF2 UBA1 UBA3 UBA5 UBE2K UBE2L3 UBE2M UBE2N UBE2O UBL4A UBQLN2 UBR4 UBXN6 UCHL1 UCHL3 UFL1 UGGT1 UGP2 UNC13A UPF1 UQCC1 UQCR10 UQCRB UQCRC1 UQCRC2 UQCRFS1 UQCRQ URM1 USO1 USP11 USP14 USP46 USP5 USP7 USP9X VAC14 VAMP1 VAMP3 VAMP4 VAMP5 VAPA VAPB VARS1 VAT1 VAT1L VCAN VCL VCP VDAC1 VDAC2 VDAC3 VGF VIM VPS11 VPS13A VPS13C VPS26A VPS26B VPS35 VPS45 VPS51 VPS53 VSNL1 VTA1 VTI1B WASF1 WASF3 WASHC4 WASL WBP2 WDR1 WDR13 WDR37 WDR44 WDR47 WDR7 WDR77 WNK1 WRN XPNPEP1 XPO1 XPO7 XPOT XRCC5 XRCC6 YARS1 YKT6 YWHAB YWHAE YWHAG YWHAH YWHAQ YWHAZ
Column: 40478_2022_1387_MOESM3_ESM.xlsx-temporal_NDC_vs_FTD-MAPT-UniProt_gene_symbol

Genes (10): APOE APP BIN1 GFAP GRN MAPT PICALM SNCA TARDBP TMEM106B
Column: 40478_2022_1387_MOESM3_ESM.xlsx-ND-related_proteins-Unnamed_0

Genes (50): AKR1B1 ARHGDIA ARHGDIB BLVRB CACNG3 CACNG8 CBR1 CD44 CEP128 CPLX1 CRACDL CSRP1 FAT3 FBXL18 FKBP1A GFAP GJA1 GSPT1 GSTM2 GSTM5 HABP4 HEPACAM HIKESHI ICAM1 IGSF9B ISYNA1 KATNAL1 KGD4 LPCAT4 MAG MAP7D1 NDUFV3 NIPSNAP3B PEX16 PHYHD1 PLSCR4 PNP PPIA RDH13 SNCG SORD SYNPO TAX1BP1 TFRC TIMM13 TNC TPR UBAP2L UBQLN1 VAMP4
Column: 40478_2022_Article_1387.nxml--Frontal_cortical_tissue_of_FTD-GRN_vs_NDC
Caption: expressed proteins with the largest fold change are listed for both subtypes in Table **6**  The top 50 significantly differentially expressed proteins in FTD-GRN vs NDC and FTD-MAPT vs NDCGene SymbolSUCLG2GFAPH1-0CD44FAT3PHYHD1TNCITGA7GSTM5SDC3PLSCR4TNS3GSTM3PLCD3PYGMPPIAPRODHVAMP5CSRP1HEPACAMEGFRGJA1NQO1FKBP1ASNTB1HNMTERMNMOGOPALINPANK4MOBPJAM3PLLPSTAT1MBPMAGMAP6D1DBNLHSPA12BSNCGCPLX1LGI3HABP4CPNE5CCAR1SIRT2TIMM9RTN4RL2PLP1SULT4A1

Genes (50): CCAR1 CD44 CPLX1 CPNE5 CSRP1 DBNL EGFR ERMN FAT3 FKBP1A GFAP GJA1 GSTM3 GSTM5 H1-0 HABP4 HEPACAM HNMT HSPA12B ITGA7 JAM3 LGI3 MAG MAP6D1 MBP MOBP MOG NQO1 OPALIN PANK4 PHYHD1 PLCD3 PLLP PLP1 PLSCR4 PPIA PRODH PYGM RTN4RL2 SDC3 SIRT2 SNCG SNTB1 STAT1 SUCLG2 SULT4A1 TIMM9 TNC TNS3 VAMP5
Column: 40478_2022_Article_1387.nxml--Temporal_cortical_tissue_of_FTD-MAPT_vs_NDC

Genes (89): ACAD9 AIFM1 BCS1L COA1 CYC1 DMAC1 DMAC2 ECSIT FOXRED1 LYRM2 LYRM7 MT-CYB MT-ND1 MT-ND2 MT-ND3 MT-ND4 MT-ND4L MT-ND5 MT-ND6 NDUFA1 NDUFA10 NDUFA11 NDUFA12 NDUFA13 NDUFA2 NDUFA3 NDUFA5 NDUFA6 NDUFA7 NDUFA8 NDUFA9 NDUFAF1 NDUFAF2 NDUFAF3 NDUFAF4 NDUFAF5 NDUFAF6 NDUFAF7 NDUFAF8 NDUFB1 NDUFB10 NDUFB11 NDUFB2 NDUFB3 NDUFB4 NDUFB5 NDUFB6 NDUFB7 NDUFB8 NDUFB9 NDUFC1 NDUFC2 NDUFS1 NDUFS2 NDUFS3 NDUFS4 NDUFS5 NDUFS6 NDUFS7 NDUFS8 NDUFV1 NDUFV2 NDUFV3 NUBPL SDHA SDHAF1 SDHAF2 SDHAF3 SDHAF4 SDHB SDHC SDHD TIMMDC1 TMEM126A TMEM126B TMEM186 TMEM70 TTC19 UQCC1 UQCC2 UQCC3 UQCR10 UQCR11 UQCRB UQCRC1 UQCRC2 UQCRFS1 UQCRH UQCRQ
Column: 40478_2022_1387_MOESM8_ESM.xlsx-Mito_Resp_Ch_Complex_proteins-UniProt_gene_symbol
Caption: enrichment of mitochondria-related GO terms for lower expressed proteins is observed. A total of **8**  Additional file 8 Overview of MitoCarta-based analysis for proteins differentially expressed in frontal cortical FTD-GRN vs NDC. MitoCarta-based analysis was performed on proteins differentially expressed at q < 0.05. Results include MitoCarta protein annotations, results from the PANTHER overrepresentation analysis on the MitoCarta-annotated proteins, and an overview of those MitoCarta proteins involved in the respiratory chain complexes I-III

Genes (1839): A2M AAK1 AARS1 AASDHPPT ABAT ABHD10 ABHD11 ABHD16A ABI1 ABI2 ABLIM1 ABLIM2 ABR ACAA1 ACAA2 ACAD8 ACADM ACADS ACADVL ACAN ACAT1 ACAT2 ACBD7 ACLY ACO1 ACOT13 ACOT7 ACOT9 ACP1 ACSBG1 ACSL3 ACSL6 ACSS1 ACTB ACTBL2 ACTN1 ACTN2 ACTN4 ACTR1A ACTR1B ACTR2 ACTR3 ACTR3B ACYP2 ADAM22 ADAM23 ADD1 ADD2 ADD3 ADGRL1 ADGRL3 ADH5 AFDN AFG3L2 AGAP3 AGK AGL AGPAT3 AGRN AGT AHCY AHCYL1 AHCYL2 AHNAK AHNAK2 AHSA1 AIFM1 AIP AK1 AK2 AK3 AK4 AK5 AKAP12 AKAP5 AKAP7 AKR1A1 AKR1B1 ALAD ALCAM ALDH1A1 ALDH1L1 ALDH2 ALDH3A2 ALDH4A1 ALDH5A1 ALDH6A1 ALDH7A1 ALDH9A1 ALDOA ALDOC AMPD2 AMPH ANK1 ANK2 ANK3 ANKFY1 ANKMY2 ANKRD29 ANKS1B ANP32A ANXA1 ANXA11 ANXA5 ANXA6 ANXA7 AP1B1 AP1G1 AP1M1 AP2A1 AP2A2 AP2B1 AP2M1 AP2S1 AP3B2 AP3D1 AP3M2 AP3S1 APEH APMAP APOA1 APOD APOE APOO APP APPL1 APPL2 APRT AQP4 ARCN1 ARF4 ARF6 ARFGAP1 ARFGEF1 ARFGEF3 ARFIP1 ARFIP2 ARHGAP1 ARHGAP26 ARHGAP35 ARHGAP44 ARHGDIA ARHGEF2 ARHGEF7 ARL1 ARL15 ARL3 ARL6IP5 ARL8A ARL8B ARMC10 ARPC1A ARPC2 ARPC3 ARPC5 ARPC5L ARRB1 ASAH1 ASS1 ATAD3A ATAT1 ATCAY ATG3 ATG7 ATIC ATL1 ATP1A1 ATP1A2 ATP1A3 ATP1B1 ATP1B2 ATP1B3 ATP2A2 ATP2B1 ATP2B2 ATP2B3 ATP2B4 ATP5F1A ATP5F1B ATP5F1C ATP5F1D ATP6AP1 ATP6AP2 ATP6V0A1 ATP6V0C ATP6V0D1 ATP6V1A ATP6V1B2 ATP6V1C1 ATP6V1D ATP6V1E1 ATP6V1F ATP6V1G2 ATP6V1H ATP8A1 ATP9A ATPAF1 ATXN10 AUH B4GAT1 BAG3 BAG6 BAIAP2 BASP1 BAX BCAN BCAP31 BCL2L13 BCL2L2 BCS1L BDH1 BDH2 BIN1 BLVRA BLVRB BPHL BPNT1 BRI3BP BSCL2 BSG BSN BZW1 C1QBP C2CD4C C2CD5 C3 CA1 CA2 CA4 CAB39 CAB39L CACNA2D1 CACNA2D3 CACNB4 CACYBP CADM1 CADM2 CADM3 CADM4 CADPS CALB1 CALB2 CALD1 CALR CAMK1 CAMK1D CAMK2A CAMK2B CAMK2D CAMK2G CAMK4 CAMKV CAMSAP3 CAND1 CANX CAP1 CAP2 CAPG CAPN1 CAPN2 CAPNS1 CAPRIN1 CAPZA2 CAPZB CARNS1 CARS1 CASK CASKIN1 CAT CAVIN1 CBR1 CC2D1A CCDC6 CCDC92 CCS CCT2 CCT3 CCT4 CCT5 CCT6A CCT6B CCT7 CCT8 CD200 CD44 CD47 CD81 CD82 CD9 CD99L2 CDC37 CDC42 CDC42BPB CDC42EP4 CDC50A CDH13 CDH2 CDK5 CDS2 CELF2 CEND1 CFL1 CFL2 CHCHD3 CHCHD6 CHDH CHL1 CHMP2A CHMP6 CHP1 CISD1 CISD2 CIT CKAP5 CKB CLASP1 CLASP2 CLIC1 CLIC4 CLINT1 CLIP1 CLIP2 CLNS1A CLSTN1 CLTA CLTB CLTC CLU CLVS2 CMAS CMBL CMPK1 CNDP2 CNN3 CNP CNRIP1 CNTN1 CNTN2 CNTNAP1 CNTNAP2 COA3 COASY COL4A2 COL6A1 COL6A3 COPA COPB2 COPE COPG1 COPS2 COPS3 COPS4 COPS5 COPS6 COPS7A COPZ1 COQ5 COQ9 CORO1A CORO1B CORO1C COTL1 COX20 COX4I1 COX5A COX5B COX6C COX7A2 COX7A2L COXFA4 CPE CPLX1 CPNE5 CPNE6 CPT1A CPT2 CRAT CRIP2 CRK CRKL CRMP1 CROCC CRTC1 CRYAB CRYL1 CRYM CRYZ CS CSDE1 CSE1L CSNK2A2 CSPG5 CSRP1 CST3 CSTB CTBP1 CTNNA1 CTNNA2 CTNNB1 CTNND1 CTNND2 CTSD CTTN CUL1 CUL2 CUL3 CUL5 CUTA CYB5B CYB5R1 CYB5R3 CYC1 CYCS CYFIP1 CYFIP2 CYRIA CYRIB DAAM2 DAD1 DARS1 DBN1 DBNL DBT DCAKD DCLK1 DCLK2 DCTN1 DCTN2 DCTN3 DCTN4 DCTN5 DCUN1D1 DCXR DDAH1 DDAH2 DDB1 DDHD2 DDOST DDX1 DDX17 DDX5 DDX6 DECR1 DGKB DGLUCY DHRS7 DHX15 DHX9 DIABLO DIAPH1 DIP2B DIRAS1 DIRAS2 DLAT DLD DLG2 DLG3 DLG4 DLGAP1 DLST DMTN DMXL2 DNAJA1 DNAJA2 DNAJA3 DNAJA4 DNAJB1 DNAJB2 DNAJC11 DNAJC5 DNAJC6 DNM1 DNM1L DNM2 DNM3 DOCK3 DPM1 DPP10 DPP6 DPYSL2 DPYSL3 DPYSL4 DPYSL5 DST DSTN DTD1 DTNA DUSP3 DYNC1H1 DYNC1I1 DYNC1I2 DYNC1LI1 DYNC1LI2 ECH1 ECHDC1 ECHS1 ECI1 EDF1 EEA1 EEF1A2 EEF1B2 EEF1D EEF1G EEF2 EFHD2 EFR3B EFTUD2 EGFR EHD1 EHD3 EIF2AK2 EIF2B5 EIF2S1 EIF3A EIF3B EIF3D EIF3E EIF3F EIF4A1 EIF4A2 EIF4A3 EIF4B EIF4G2 EIF4H EIF5 EIPR1 ELAVL1 ELAVL2 ELAVL4 ELOB ELOC EMC2 ENDOD1 ENO1 ENO2 ENOPH1 ENPP6 EPB41L1 EPB41L2 EPB41L3 EPDR1 EPHA4 EPHX1 EPM2AIP1 EPN1 EPN3 EPRS1 EPS15L1 ERC2 ERGIC1 ERLIN2 ERO1A ERP29 ERP44 ESD ESYT1 ESYT2 ETF1 ETFA ETFB ETFDH EXOC2 EXOC3 EXOC4 EXOC6B EXOC8 EZR FABP3 FABP5 FABP7 FAF2 FAHD1 FAM162A FAM169A FAM241B FAM81A FARP1 FARSA FARSB FASN FASTKD2 FBXL16 FBXO2 FBXO41 FDPS FECH FERMT2 FGA FGB FGF1 FGG FH FHL1 FIS1 FKBP1A FKBP2 FKBP4 FKBP8 FLII FLNA FLNB FLOT1 FLOT2 FMNL2 FN3K FNTA FSCN1 FSD1 FTH1 FTL FUBP1 FUNDC1 FUNDC2 FXYD7 FYN G3BP2 G6PD GABARAPL2 GABBR2 GABRA1 GABRG2 GALM GANAB GAP43 GAPDH GBE1 GCLC GDA GDAP1 GDI1 GDI2 GET3 GFAP GGT7 GIT1 GJA1 GLIPR2 GLO1 GLOD4 GLRX3 GLS GLTP GLUL GMFB GNA11 GNA13 GNAI1 GNAI2 GNAO1 GNAQ GNAS GNAZ GNB1 GNB2 GNB5 GNL1 GNPDA1 GOLGA7B GOT1 GOT2 GPC1 GPD1L GPD2 GPHN GPI GPM6A GPM6B GPR158 GPRC5B GPS1 GPX1 GPX4 GRB2 GRHPR GRIA2 GRIA3 GRIN1 GRIPAP1 GRK2 GRM3 GRPEL1 GSK3A GSN GSR GSS GSTK1 GSTM2 GSTM3 GSTM5 GSTO1 GSTP1 GSTT1 GUCY1B1 GUK1 GYG1 H1-10 HABP4 HACD3 HADH HADHA HADHB HAGH HAPLN1 HAPLN2 HAPLN4 HARS1 HBA2 HBB HBD HDHD2 HDHD3 HEBP1 HEBP2 HEPACAM HGS HINT1 HINT3 HIP1R HK1 HMGB1 HMOX2 HNMT HNRNPA2B1 HNRNPA3 HNRNPAB HNRNPC HNRNPD HNRNPH1 HNRNPH3 HNRNPK HNRNPL HNRNPM HNRNPR HNRNPU HOMER1 HP HP1BP3 HPCA HPCAL1 HPCAL4 HPRT1 HRAS HSD17B10 HSD17B12 HSD17B4 HSD17B8 HSDL1 HSDL2 HSP90AA1 HSP90AB1 HSP90B1 HSPA12A HSPA12B HSPA2 HSPA4 HSPA4L HSPA5 HSPA8 HSPA9 HSPB1 HSPD1 HSPE1 HSPH1 HTT HUWE1 HYCC2 HYOU1 IAH1 IARS2 ICAM5 IDH1 IDH2 IDH3A IDH3B IDH3G IGSF21 IGSF8 IGSF9B ILF2 ILF3 IMMT IMPA1 IMPDH2 INA INPP1 INPP4A IPO5 IPO7 IQGAP1 IQSEC1 IQSEC2 IRGQ ISCU ISOC1 IST1 ITGA7 ITGAV ITGB1 ITGB8 ITPKA ITPR1 ITSN1 IVD JAM2 JAM3 KATNAL2 KBTBD11 KCNA2 KCNAB2 KCNMA1 KCTD12 KGD4 KHSRP KIAA0513 KIAA1217 KIAA1549L KIF1A KIF21A KIF2A KIF3A KIF5B KIF5C KIFAP3 KLC2 KPNA3 KPNA4 KPNB1 KRAS KTN1 KYAT3 L1CAM LAMA5 LAMB2 LAMC1 LAMP1 LAMP2 LAMTOR1 LAMTOR3 LANCL1 LANCL2 LAP3 LARP1 LARS1 LASP1 LDHA LDHB LETM1 LGALS1 LGALS3 LGALS3BP LGALSL LGI1 LGI3 LHPP LIMCH1 LIN7A LIN7B LINGO1 LLGL1 LMAN1 LMNA LMNB1 LMNB2 LNPK LONP1 LRP1 LRPPRC LRRC40 LRRC47 LRRC57 LRRC59 LRRC8A LRSAM1 LSAMP LSM3 LTA4H LY6H LYRM4 LYSMD2 LZTFL1 M6PR MACF1 MACROH2A1 MADD MAG MAIP1 MAL2 MAOA MAOB MAP1A MAP1B MAP1LC3A MAP1S MAP2 MAP2K1 MAP2K2 MAP2K4 MAP4 MAP6 MAP6D1 MAPK1 MAPK3 MAPK8IP3 MAPRE1 MAPRE2 MAPRE3 MAPT MARCKS MARK2 MARK3 MARK4 MAT2A MAT2B MATR3 MBLAC2 MBOAT7 MBP MCAM MCCC1 MCCC2 MCTS1 MDH1 MDH2 ME1 ME2 ME3 MECP2 MFF MFN2 MGLL MGST3 MIEN1 MINK1 MLEC MLF2 MMAB MOG MPC2 MPP1 MPP2 MRAS MSN MT-ATP6 MT-CO1 MT-CO2 MT-ND1 MT-ND2 MT-ND4 MT-ND5 MTARC2 MTCH1 MTCH2 MTCL3 MTDH MTFR1L MTHFD1 MTPN MTURN MTX2 MVD MVP MYADM MYEF2 MYH10 MYH14 MYH9 MYL6 MYL6B MYLK MYO18A MYO5A MYO6 NACA NADK2 NAGK NAMPT NAP1L1 NAP1L4 NAPA NAPB NAPG NAXD NAXE NBEA NCALD NCAM1 NCAM2 NCAN NCDN NCEH1 NCKAP1 NCKIPSD NCLN NCS1 NCSTN NDEL1 NDRG1 NDRG2 NDRG3 NDRG4 NDUFA10 NDUFA12 NDUFA13 NDUFA2 NDUFA5 NDUFA6 NDUFA8 NDUFA9 NDUFAF3 NDUFB10 NDUFB3 NDUFB4 NDUFB5 NDUFB8 NDUFB9 NDUFC2 NDUFS1 NDUFS2 NDUFS3 NDUFS4 NDUFS5 NDUFS7 NDUFS8 NDUFV1 NDUFV2 NEBL NECAB1 NECAB2 NECAP1 NECTIN1 NEFH NEFL NEFM NEGR1 NENF NF1 NFASC NFS1 NFU1 NGEF NHERF1 NIF3L1 NIPSNAP1 NIPSNAP2 NIPSNAP3A NIT1 NLN NME3 NNT NOL3 NONO NOVA2 NPEPPS NPLOC4 NPM1 NPTN NPTX1 NQO1 NRAS NRBP2 NRCAM NRXN1 NRXN3 NSF NSFL1C NT5C2 NT5DC3 NTM NTRK2 NUCLEOLIN NUDC NUDCD3 NUDT21 NUMA1 NUP62 OAT OCIAD1 OCRL OGDH OGT OLA1 OLFM1 OMG OPA1 OPALIN OPCML OPTN OSBPL1A OSTF1 OTUB1 OXCT1 OXR1 P4HB PA2G4 PACS1 PACSIN1 PADI2 PAFAH1B1 PAFAH1B2 PAFAH1B3 PAICS PAK1 PAK2 PAK3 PALM PANK4 PARK7 PARP1 PBXIP1 PC PCBD1 PCBP1 PCBP2 PCCA PCCB PCDH1 PCDH9 PCK2 PCLO PCMT1 PCSK1N PCYOX1 PCYOX1L PCYT2 PDAP1 PDCD10 PDCD6 PDCD6IP PDE1A PDE1B PDE2A PDE6D PDHA1 PDHB PDHX PDIA3 PDIA4 PDIA6 PDK2 PDK3 PDXK PDXP PEA15 PEBP1 PEPD PFDN1 PFDN2 PFDN4 PFDN5 PFKFB2 PFKL PFKM PFKP PFN1 PFN2 PGAM1 PGAM5 PGD PGK1 PGLS PGM1 PGM2L1 PGM3 PGP PGRMC1 PGRMC2 PHACTR1 PHB1 PHB2 PHF24 PHGDH PHPT1 PHYHD1 PHYHIP PHYHIPL PI4KA PICALM PIK3R1 PIN1 PIP4K2A PIP4K2B PIP5K1C PITHD1 PITPNA PKM PLCB1 PLCD1 PLCD3 PLCL2 PLD3 PLEC PLEKHB1 PLGRKT PLIN3 PLLP PLP1 PLPBP PLPP3 PLS3 PLSCR4 PLXNA1 PLXNA4 PLXNB1 PMVK PNP PNPLA6 PNPO PNPT1 PODXL POR PPA1 PPCS PPFIA2 PPFIA3 PPIA PPIB PPID PPIL1 PPIL3 PPM1F PPM1H PPME1 PPP1CA PPP1CB PPP1CC PPP1R12A PPP1R7 PPP1R9B PPP2CA PPP2R1A PPP2R2A PPP2R5A PPP2R5B PPP2R5D PPP2R5E PPP3CA PPP3CB PPP5C PPP6R2 PPT1 PRAF2 PRDX1 PRDX2 PRDX3 PRDX5 PRDX6 PREP PRKACA PRKACB PRKAG1 PRKAR1A PRKAR1B PRKAR2A PRKAR2B PRKCA PRKCB PRKCE PRKCG PRKCSH PRKDC PRKRA PRMT1 PRMT5 PRNP PRODH PRPF8 PRPSAP1 PRPSAP2 PRRT2 PSAP PSAT1 PSD3 PSIP1 PSMA1 PSMA2 PSMA3 PSMA4 PSMA5 PSMA6 PSMA7 PSMB1 PSMB2 PSMB3 PSMB4 PSMB5 PSMB6 PSMB7 PSMC1 PSMC2 PSMC3 PSMC4 PSMC5 PSMC6 PSMD1 PSMD11 PSMD12 PSMD13 PSMD2 PSMD3 PSMD5 PSMD6 PSMD8 PSME1 PSME2 PSPC1 PTBP1 PTGES2 PTGFRN PTGR3 PTK2B PTMA PTMS PTP4A1 PTPA PTPN11 PTPN23 PTPRA PTPRD PTPRE PTPRS PTPRZ1 PTRHD1 PURA PYGB PYGM QDPR QKI RAB10 RAB14 RAB18 RAB1A RAB21 RAB23 RAB24 RAB27B RAB2A RAB31 RAB33B RAB35 RAB39B RAB3A RAB3D RAB3GAP2 RAB4A RAB4B RAB5A RAB5B RAB5C RAB6A RAB6B RAB7A RAB8B RAB9A RABEP1 RABGEF1 RABGGTA RABIF RABL6 RACK1 RAD23A RAD23B RALA RALY RAN RANBP1 RANBP6 RAP1B RAP1GAP RAP1GDS1 RAP2A RAP2B RAP2C RAPGEF2 RAPGEF5 RARS1 RASAL1 RBBP4 RBM8A RBP1 RDH11 RDH14 RDX REEP5 REEP6 RGS6 RGS7 RHEB RHOA RHOG RHOT1 RIDA RIMS1 RMDN3 RMND1 RNH1 RNPEP ROCK2 ROGDI RPA3 RPH3A RPL10A RPL11 RPL12 RPL13 RPL14 RPL15 RPL18 RPL23 RPL23A RPL24 RPL27 RPL27A RPL3 RPL30 RPL31 RPL35A RPL36 RPL4 RPL6 RPL7 RPL8 RPLP2 RPN1 RPN2 RPS10 RPS11 RPS12 RPS13 RPS14 RPS15A RPS16 RPS18 RPS19 RPS2 RPS23 RPS25 RPS28 RPS3 RPS3A RPS4X RPS5 RPS6 RPS7 RPS8 RPS9 RPSA RRAS RSU1 RTCA RTCB RTN1 RTN3 RTN4 RTN4RL2 RTRAF RUFY2 RUFY3 RUVBL1 RUVBL2 RYR2 S100A1 S100B SACM1L SAMM50 SAR1A SBDS SBF1 SCAMP1 SCAMP5 SCARB2 SCCPDH SCFD1 SCG2 SCN2A SCN2B SCO1 SCRN1 SDC3 SDCBP SDHA SDHB SDR39U1 SEC14L2 SEC22B SEC24C SEC31A SEL1L SELENBP1 SERPINA1 SERPINA3 SERPINB6 SF3B1 SF3B3 SFPQ SFXN1 SFXN3 SFXN5 SGIP1 SGTA SGTB SH3BGRL SH3BGRL2 SH3GL1 SH3GL2 SH3GL3 SH3GLB1 SH3GLB2 SHANK3 SHTN1 SIRT2 SKIC8 SKP1 SLC12A2 SLC12A5 SLC16A1 SLC17A7 SLC1A2 SLC1A3 SLC1A4 SLC24A2 SLC25A1 SLC25A11 SLC25A12 SLC25A13 SLC25A22 SLC25A23 SLC25A27 SLC25A3 SLC25A4 SLC25A46 SLC25A5 SLC25A6 SLC2A1 SLC30A3 SLC32A1 SLC3A2 SLC44A1 SLC44A2 SLC4A1 SLC4A10 SLC4A4 SLC6A1 SLC6A17 SLC7A5 SLC8A1 SLC8A2 SLC9A6 SLIRP SLK SMAP1 SNAP23 SNAP25 SNAP29 SNAP91 SNCA SNCB SNCG SND1 SNRPA1 SNRPD1 SNRPD2 SNRPD3 SNRPE SNTA1 SNTB1 SNU13 SNX1 SNX12 SNX2 SNX3 SNX30 SNX4 SNX5 SOD1 SOD2 SORBS1 SORD SORT1 SPART SPATA20 SPR SPTAN1 SPTB SPTBN1 SPTBN2 SRC SRCIN1 SRGAP3 SRI SRM SRP14 SRP68 SRSF1 SRSF3 SRSF7 SSB SSBP1 SSR4 STAM STAT1 STIP1 STMN1 STMN2 STOM STOML2 STRAP STRN STUM STX1A STX1B STX4 STX6 STX7 STX8 STXBP1 STXBP3 STXBP5 STXBP5L SUB1 SUCLA2 SUCLG1 SUCLG2 SUGT1 SULT4A1 SURF1 SURF4 SV2A SV2B SVIP SWAP70 SYN1 SYN2 SYN3 SYNCRIP SYNE1 SYNGAP1 SYNGR1 SYNGR2 SYNGR3 SYNJ1 SYNPO SYNPR SYP SYPL1 SYT1 SYT12 SYT2 SYT5 SYT7 TAGLN TAGLN2 TAGLN3 TALDO1 TARDBP TBC1D10B TBC1D17 TBC1D9B TBCB TBCC TBCD TCP1 TCP11L1 TECR TF TFAM TFG TGM2 THNSL1 THY1 TIMM29 TIMM44 TIMM50 TIMM8A TIMM9 TINAGL1 TIPRL TJP1 TJP2 TK2 TKT TLN1 TLN2 TMED10 TMED9 TMEM109 TMEM11 TMEM126A TMEM33 TMEM65 TMOD2 TMPO TMT1A TMX1 TMX3 TMX4 TNC TNPO1 TNPO2 TNPO3 TNR TNS3 TOLLIP TOM1 TOM1L2 TOMM20 TOMM22 TOMM40 TOMM70 TPD52 TPD52L1 TPD52L2 TPI1 TPM1 TPM3 TPM4 TPP1 TPPP TPPP3 TPR TPRG1L TRAP1 TRAPPC1 TRAPPC3 TRAPPC5 TRIM2 TRIM28 TRIM3 TRIO TRNT1 TSC22D4 TSFM TSG101 TSN TTC1 TTC7B TTC9 TTN TTYH1 TUBA4A TUBA8 TUBB TUBB2A TUBB2B TUBB3 TUBB4A TUBB4B TUBB6 TUFM TWF2 TXN TXNDC17 TXNL1 TXNRD1 U2AF2 UBA1 UBA3 UBA5 UBE2K UBE2M UBE2N UBE2O UBL4A UBQLN2 UBR4 UBXN6 UCHL1 UCHL3 UFL1 UGGT1 UGP2 UNC13A UPF1 UQCC1 UQCR10 UQCRB UQCRC1 UQCRC2 UQCRQ USO1 USP11 USP14 USP5 USP7 VAC14 VAMP1 VAMP3 VAMP5 VAPA VAPB VARS1 VAT1 VAT1L VCAN VCL VCP VDAC1 VDAC2 VDAC3 VGF VIM VPS11 VPS13A VPS13C VPS26A VPS26B VPS35 VPS45 VPS51 VPS53 VSNL1 VTA1 VTI1B WASF1 WASF3 WASHC4 WASL WBP2 WDR1 WDR13 WDR37 WDR44 WDR47 WDR7 WDR77 WRN XPNPEP1 XPO1 XPO7 XPOT XRCC5 XRCC6 YARS1 YKT6 YWHAB YWHAE YWHAG YWHAH YWHAQ YWHAZ
Column: 40478_2022_1387_MOESM13_ESM.xlsx-FTD-MAPT_AD_quant_prot_n_1847-UniProt_gene_symbol
Caption: 962 were significantly differentially expressed compared to NDC (q < 0.05) (see Additional File **13**)  Additional file 13 Overview of unique proteins detected and quantified within temporal cortical tissues for AD and unique proteins detected and quantified within temporal cortical tissues for both AD and the FTD-MAPT subtype. Proteins were selected using quality filtering on peptide level (q ≤10-3 in at least 50% of samples per group, i.e. NDC or AD). For every protein, the raw fold change and raw p-value are given for the statistical comparison between NDC and AD, and NDC and FTD-MAPT. In addition, columns are included which note whether a protein has passed statistical multiple testing comparison (q < 0.05) and whether differential protein expression is in a similar direction in AD and FTD-MAPT

Paper: PMC9261008 (part 3 of 3)
